Paper: PMC12317151
Source: Rummagene, which extracts columns of genes from supplementary tables. Genes are given as human symbols even where the study used another organism, and not in the table's order.

Column: 44318_2025_486_MOESM4_ESM.xlsx-Enriched_MRPs-Gene
Genes (38): ABCC4, EHD3, MRPL1, MRPL10, MRPL11, MRPL12, MRPL13, MRPL15, MRPL16, MRPL17, MRPL19, MRPL20, MRPL22, MRPL23, MRPL24, MRPL27, MRPL28, MRPL3, MRPL32, MRPL33, MRPL35, MRPL36, MRPL38, MRPL39, MRPL4, MRPL40, MRPL42, MRPL44, MRPL49, MRPL51, MRPL9, MRPS12, MRPS16, MRPS17, MRPS28, MRPS35, MRPS5, MRPS9
